Paper: PMC5058662
Source: Rummagene, which extracts columns of genes from supplementary tables. Genes are given as human symbols even where the study used another organism, and not in the table's order.

Column: oncotarget-07-30037-s006.xls-TLR_Arachidonic_acid_PPAR-Table_S5_The_genes_including_TLR_signaling_arachidonic_acid_metabolism_and_PPAR_signaling_pathway
Caption: inflammation. We describe the expression of genes related to the TLR signaling pathways in **Table S5**
Genes (155): MAPK8, TBK1, ACADL, PLA2G2A, TLR4, ILK, GGT1, RAC1, IRAK1, ACOX1, SLC27A1, IL6R, TLR8, RXRA, MAP3K7, PCK2, APOA1, TNF, APOC3, IKBKB, ACOX3, LPL, MYD88, RIPK1, PPARA, TLR2, DPEP1, ALOX15B, CCL4, PIK3CA, FABP5, ACOX2, CD86, AKT1, PIK3R5, CXCL10, FADD, SPP1, CD14, NR1H3, LY96, FABP4, OLR1, EHHADH, LTA4H, APOA5, ALOX5, IKBKG, ACSBG1, TLR1, FABP12, PIK3CD, PPARD, MAPK15, GK, RXRB, TLR6, IRAK4, TRAF6, ACSL4, TBXAS1, PLTP, PTGS2, CXCL11, MAPK1, IRF5, CD40, SCD5, AQP7, PTGDS, JUN, MAP2K3, MAP2K4, ADIPOQ, SCD, PTGS1, CYP27A1, PNPLA8, ACADM, TLR5, TOLLIP, SORBS1, ALOX5AP, NFKBIA, ANGPTL4, TLR10, ME1, TLR9, CASP8, CPT1C, PIK3R2, PIK3CB, RXRG, HMGCS2, IRF7, ALOX12, RELA, ACSL5, CYP8B1, MAPK11, PDPK1, PTGIS, CHUK, SLC27A5, SLC27A2, IL12B, IRF3, ACSL1, PPARG, IL12A, FABP3, FADS2, TRAF3, NFKB2, CXCL9, MAP3K8, STAT1, AKT3, PIK3R1, MAP2K1, CPT1A, IL6, MAPK14, ALOX15, TLR3, AKT2, CCL5, PTGES3, MAP2K6, ACSL6, MAPK9, SLC27A4, CD80, IFNAR1, ACSL3, PTGES2, FOS, DBI, LTC4S, CCL3, MAP2K2, PIK3CG, MAPK3, PIK3R3, CD36, TLR7, IL1B, CPT2, MAPK13, PCK1, NFKB1, TICAM2, IKBKE, PTGES, LBP

Column: oncotarget-07-30037.nxml--Symbol
Caption: events, seven genes were specifically related to inflammation (6.5%). Genes related to inflammation included CCL**2**  Inflammation-related genes with alternative splicing eventsCCL20CD44CXCR3FCGR2BFGGIL1MNFKBIZ
Genes (6): CD44, CCL20, FGG, CXCR3, FCGR2B, NFKBIZ

Column: oncotarget-07-30037-s003.xls-Up-regulated_genes_by_aging-Table_S2_The_significantly_changed_genes_during_aging_process
Caption: changed by 2-fold or more (false discovery rate (FDR) < 0.05) (Figure 1B and **Table S2**)
Genes (508): SEPTIN3, IKZF3, CCR6, HTRA3, FGL2, LHX2, FBLIM1, CDH6, ACAP1, COL5A2, C1S, CCL7, CYSLTR1, FGG, NFAM1, CD44, GAS7, GZMM, ARHGAP30, TMEM176A, CCR1, TIMP1, MAB21L3, IL24, UPK3BL1, TNFRSF8, HAVCR1, LGALS3, ALDH1A2, SCEL, CPT1B, CNTF, PTCH2, VTCN1, PIGR, S100A4, CD80, TBX1, SHC2, FBLN1, PXDN, ZBTB16, DKK3, ADGRG5, SCN5A, A2M, LPO, IL6R, LILRB4, LHX6, CD38, GBP2, TUBB3, TDO2, NR4A3, MMP25, LGALS3BP, MCM3, TNNT1, TGM1, LAMB3, WNT7A, TGFB3, REG3G, GZMK, CTLA4, TIGIT, SMOC2, ITGA4, HPX, NEB, RUNX3, CTSE, KNG1, PRSS22, PRKCB, CXCL2, CRMP1, LCK, CYBB, ITGA2, CORO1A, RAMP1, RGS1, NCKAP1L, ASF1B, ADAMTS4, NNMT, TNNT2, KLRK1, KLF6, CLDN14, PRR16, TUBB6, KCNN4, ITGAM, TYROBP, PARVG, SYNDIG1, EDA2R, SH2D5, TUBB, CP, CCL2, RGS16, PLA2G2D, MMP2, PTPRT, B4GALNT4, TNN, TNFRSF1B, PTPRZ1, CCL21, C4B, EPDR1, DTL, TLR8, GDF6, CD69, INHBB, CD22, FN1, AHNAK2, BTLA, CACNA2D3, CXCR4, VSTM2B, P2RY10, PSMB8, RCN1, CD53, ANXA1, COL15A1, SERPINA10, PTHLH, TIFA, DKK2, CD163L1, EGR3, CD4, DBP, CYGB, ZAP70, MGP, LRAT, FCRL1, MMP16, CPA3, GPR25, KRT17, CLEC4E, ATP8B4, CD226, PTPRE, SSTR3, PARP14, ITGAD, CTXN3, LBP, CHL1, COL8A1, OTULINL, HTR1B, F2RL1, SLC34A2, MRC1, LUM, IGSF11, ZC3H12D, CXCR3, NOXO1, MSC, GALNT17, CMA1, ABCA9, DCN, FCER1G, TTC39A, BCAT1, RAB7B, FCHO1, TMEM59L, BMAL2, PODNL1, ICOS, ATP12A, LCN2, CLEC10A, COL3A1, DHRS9, MYO16, MGST2, NCF1, CD8B, MEOX1, TEKT1, CYP1B1, LAX1, MAP1B, ITGB7, MX1, BTK, TSPAN32, C1QA, LOX, MFAP4, GNG2, GPR174, PKP1, LCP1, SNAP91, ITGBL1, TTK, PDE6H, FKBP10, DCLK1, CPNE8, SPP1, CASS4, CD101, DCDC2, C3, NSG1, UTS2R, UBD, TAGLN, FLNA, RGS20, RTN4RL2, PCSK1, BATF, FCN1, SPIB, C4A, CXCR2, UCMA, C7, SIGLEC5, RGS14, PLD4, CD3D, MMRN1, SFRP4, HAVCR2, TREM2, SGCG, C1QC, TRPV6, CFH, CPE, SYT8, INHBA, IL1R2, SIGLEC10, PID1, SFN, RUNX1, FCER1A, CPZ, NDN, TMSB10, COL1A1, LYZL1, CENPF, IL18RAP, TM4SF19, CDCA7, SCARA5, CSF1R, TENT5A, THBS1, STMN2, LAPTM5, GJC2, EPSTI1, FBLN7, PLA1A, F10, MYO1G, SIGLEC1, CST7, SH2D1A, FGB, GLDN, MS4A1, CD2, DCAF12L1, TREML2, TCF7, SLC7A11, ITGB4, MYBPC1, CD5, B3GNT5, PCOLCE2, IL19, NCAM1, SPAG5, CLU, TNFRSF13C, BCL11A, CTSS, ART4, CLIC6, EGR2, FBN1, TNFRSF12A, MYBPC2, ADRA1D, PLA2G2A, MMP12, CTHRC1, TLR7, HUNK, RASD1, PSMB9, GJA1, LTBP2, FCAMR, FOSL1, SELL, SLAMF6, CCDC88B, SERPINB13, MMP7, JCHAIN, ANGPTL4, MPEG1, OLFML2B, COL1A2, GPNMB, CCL20, MTHFD1L, JAML, MS4A4A, FIBIN, SLC25A24, RAB31, SNAI3, GDA, LCP2, ADAM23, ADAMTS1, SLPI, SLAMF9, ANXA2, NIBAN1, STAT4, PTPRC, SERPINE1, AP1S2, CD3E, TMEM200A, SLFN12, NFKBIZ, ALOX5, SCUBE1, BIRC3, MS4A14, CRLF1, CCR5, COL11A1, ST8SIA4, CCR3, CACNG6, COLEC12, PTGIS, TNNI1, TNFSF11, CCL22, ANLN, CRCT1, IL23R, CD68, SCIMP, CD79B, VIM, FLNC, IL18R1, TMEM176B, DIO3, GBX2, RPRM, CTNND2, IRX4, CR2, LSAMP, ALOX15B, GIMAP7, CD300E, ST6GALNAC1, IGH, TPSB2, IL10RA, ARHGAP40, XCR1, CD3G, IL9R, ITGAL, CD247, DUSP4, MYCL, UCHL1, CXCL5, FOXG1, ANXA3, DPYSL3, SYT12, TGFB2, TOP2A, FCER2, KIF21B, IL2RA, KCNS1, CCN5, CD163, SLFN13, IL6, CENPW, RHOH, FOLR2, LSP1, CFAP44, FILIP1L, MUC4, PDCD1, IGFBP1, ATF3, CLDN4, UPK3B, COL6A1, MSLN, DSE, OLR1, CD40LG, MELTF, DMBT1, CDH17, CD7, TRAT1, TNC, MKI67, PLXNC1, MS4A2, CCR7, CD37, UCP2, IL33R, FXYD5, PVR, GPX2, POSTN, IL11, EGR1, RAC2, GPR35, AXL, BDNF, IFIT3, ACTN1, CCL19, CASP12, PIK3R5, LY9, RASGRF1, CDKN2B, OSMR, FAM131B, ADORA3, LAMC2, GABRP, SASH3, FAM89A, HCK, SDCBP2, COL16A1, KNL1, SPTBN4, RET, FCRLA, MYO1F, VASH1, DAPP1, EPHB6, SOCS3, TNFSF8, CD19, PLPPR1, KCNA3, PKIB, C2, PTGER2, ANKRD22, C6, CLDN24, TWIST2, C1QB, GCSAM, CFI, TNFRSF13B, FYB1, TBC1D10C, IL1RN, FCGR2B, CCDC80, SLA, KCNA2, CERKL

Column: oncotarget-07-30037-s003.xls-Down-regulated_genes_by_aging-Table_S2_The_significantly_changed_genes_during_aging_process
Caption: changed by 2-fold or more (false discovery rate (FDR) < 0.05) (Figure 1B and **Table S2**)
Genes (69): ALDH1B1, DCST1, EHHADH, CACNG5, AKR7A2, MDH2, OSGIN1, GRHPR, CRYL1, SAXO1, RETSAT, TEX101, KLK1, EGF, FAM151A, SLC22A12, REN, MTHFR, CRYAB, DHCR24, TFF3, SLC6A13, SV2B, PXMP4, TM6SF2, AFMID, TSKU, UGT2B15, NPAS2, SNCA, SUSD3, PRIMA1, GSTA2, CSMD1, IQCH, NXPH4, BMAL1, AGT, DUSP9, TCERG1L, HRG, GC, ANXA13, HHAT, RGN, SLC22A2, SLC45A3, SYTL3, SPOCK1, PPIC, MROH2A, EPS8L3, SLC7A13, RPP25, DHCR7, DHRS7, MIF, RESP18, TMEM86A, RBP4, CBS, SERPINB12, SLC38A3, AKR7A3, IHH, DIO1, PFKFB4, GSTP1, CNDP1

Column: oncotarget-07-30037-s002.xls-Real-time_PCR-Table_S1_The_primer_sequences_of_real-time_PCR
Caption: with the results of real-time PCR for the old animals. (Pearson's correlation = 0.71, **Table S1**)
Genes (23): GPX2, GSTP1, UGT2B15, CNDP1, TLR7, ALDH1B1, GSTA2, GRHPR, CXCL2, IL1R2, SIGLEC10, PTGIS, IL19, EHHADH, FYB1, TNFSF11, ALOX5, CCL21, TNFSF8, ALOX15B, CXCL5, AFMID, MDH2

Column: oncotarget-07-30037-s005.xls-Transcription_Factors-Table_S3_Transcription_factors_of_differentially_expressed_genes_during_aging_process
Caption: The green circle represents transcription factors of down-regulated genes. Detailed information is described in **Table S4**
Genes (82): NFKB2, IRF9, ZNF148, RUNX3, FOSL1, EGR3, PBX2, IRF3, HES1, TCFL5, SOX4, FOSL2, FOSB, ALX4, IRF5, HOXB1, CEBPZ, RORB, CTNNB1, PAX1, ELF2, NFATC3, RELB, PBX1, SOX9, AKNA, TCF7, HIF1A, FLI1, RNF31, MEFV, SATB1, CUX2, SMAD1, SOX5, CUX1, PGS1, IRF4, DYNLT3, STAT5A, EGR1, BCL6, NF1, BARX1, ZEB1, IRF7, WT1, ZBTB7B, MECP2, STAT1, LITAF, STAT4, SOX6, MSX2, HIVEP2, SOX13, PHOX2A, STAT6, RORA, ZEB2, JUND, MZF1, FOXO3, MAFB, HOXA7, PPARD, PKNOX1, HBP1, RUNX2, STAT3, SRY, DDIT3, SOX18, ZNF512B, HOXA5, HSF2, NFATC2, PAX8, NR1H2, NFATC1, TCF7L2, STAT2

Column: oncotarget-07-30037-s005.xls-Transcription_Factors-Unnamed_4
Caption: The green circle represents transcription factors of down-regulated genes. Detailed information is described in **Table S4**
Genes (26): ITGAM, CD68, CD79B, NCAM1, CD40LG, ITGA4, ALOX5, CCL19, TNFSF11, CD2, CCL2, CD4, IL2RA, EHHADH, IL1RN, CCL7, CR2, IL11, GSTP1, GPX2, COL5A2, AGT, TNFRSF1B, PLA2G2A, COL1A1, CD3E
